Paper: PMC2994708
Gene lists read by software from the paper's tables and supplementary files (Rummagene). Names were converted to human gene symbols, whatever the organism studied; row order is not kept.

Column: pone.0014117.s006.doc-0-H322c
Caption: FGFR2 and FGFR3 but not FGFR1, FGFR4, or FGFR ligands in gefitinib treated cells (**Table S1**)  Gene expression changes in response to gefitinib treatment in H322c cells. Total RNA from H332c cells treated for 4 days with DMSO or 1 μM gefitinib was submitted to Affymetrix human U133 plus 2.0 arrays. Expression levels of selected tyrosine kinases and ligands are listed below. ("A" indicates absent and "P" present as assessed by the Affymetrix software program).(0.37 MB DOC)  Click here for additional data file
Genes (54): ALK AREG AXL BTC EGF EGFR ERBB2 ERBB3 ERBB4 EREG FGF1 FGF10 FGF11 FGF12 FGF13 FGF14 FGF16 FGF17 FGF18 FGF19 FGF2 FGF20 FGF21 FGF22 FGF23 FGF3 FGF4 FGF5 FGF6 FGF7 FGF8 FGF9 FGFBP1 FGFBP2 FGFBP3 FGFR1 FGFR2 FGFR3 FGFR4 FLT1 FLT4 HBEGF IGF1R KDR MERTK MET NRG1 NRG2 NRG3 NRG4 PDGFRA PDGFRB TGFA TYRO3
